Paper: PMC8035894
Source: Rummagene, which extracts columns of genes from supplementary tables. Genes are given as human symbols even where the study used another organism, and not in the table's order.

Column: peerj-09-11045-s002.docx-0-Genes
Caption: Real-Time PCR System (Applied Biosystems). The primers used in this study are shown in **Table S2**  Information of the Primers for qRT-PCR  Click here for additional data file
Genes (15): ZNF487 VSX2 SCN11A PIWIL2 MMP11 MARCKSL1 GNLY OSR2 MUC19 POLQ BMAL1 EGR1 ADGB FLT1 PLCD1
